Paper: PMC13574154
Gene lists read by software from the paper's tables and supplementary files (Rummagene). Names were converted to human gene symbols, whatever the organism studied; row order is not kept.

Column: jci-136-199913-s245.xlsx-Fig_S12A-Unnamed_0; jci-136-199913-s245.xlsx-Fig_S12B-Unnamed_0
Genes (8): HNF4A MKI67 F10 CPS1 EGFR MET F7 APOB
